Paper: PMC9930166
Gene lists read by software from the paper's tables and supplementary files (Rummagene). Names were converted to human gene symbols, whatever the organism studied; row order is not kept.

Column: JEM_20220990.nxml--Step
Caption: homeostasis, respectively (Pokatayev et al., 2020; Wang et al., 2015; Xia et al., 2019; **Table 1**)  STING trafficking cofactorsSTING on the ERCOPASURF4TOLLIPTRIM30αPTPN1/2Translocation from ER to GolgiSAR1SEC13SEC23SEC24CSEC31YIPF5TRAPβIRHOM2ATG9ASCAPPost-Golgi trafficking and degradation by the lysosomeGCC2RAB14UBE2NHGSVPS37AUBAP1TSG101VPS4NPC1C9ORF72UNC93B1
Genes (18): HGS, UBAP1, UNC93B1, COPA, SEC24C, YIPF5, GCC2, UBE2N, SCAP, ATG9A, NPC1, RAB14, TSG101, VPS37A, SEC13, TOLLIP, SURF4, VPS4A
